Paper: PMC13776423
Source: Rummagene, which extracts columns of genes from supplementary tables. Genes are given as human symbols even where the study used another organism, and not in the table's order.

Column: v1.xml-Table_3-Diagnostic_strategy; bmjopen-2026-121486.draft_revisions.pdf-17-Diagnostic_Strategy; bmjopen-2026-121486.draft_revisions.pdf-24-Strategy; bmjopen-2026-121486.draft_revisions.pdf-25-Strategy; bmjopen-2026-121486.draft_revisions.pdf-26-Strategy; and 8 more
Genes (5): ENO2 GFAP S100B UCHL1 NEFL
